Source: Rummagene, which extracts columns of genes from supplementary tables. Genes are given as human symbols even where the study used another organism, and not in the table's order.

Genes (9): ADCY1, ADCY10, ADCY3, ADCY8, BDNF, GDNF, GFAP, NGF, NGFR
Column: ALR-9-715.nxml--Gene_symbol_2w; ALR-9-715.nxml--Gene_symbol_3w
Caption: We focused especially on neurogenesis, inflammatory response, extracellular matrix, and olfaction (fold change of **1**)  Differential expression of mRNA related to recovery of olfactory disturbance*GDNFADCY1ADCY3ADCY8ADCY10GFAPBDNFNGFRNGFNGFRAP

Paper: PMC6767412
